Paper: PMC7283279
Gene lists read by software from the paper's tables and supplementary files (Rummagene). Names were converted to human gene symbols, whatever the organism studied; row order is not kept.

Column: 41598_2020_66211_MOESM1_ESM.xlsx-Experiment_2-Unnamed_7
Caption: infection. The somatic cell count (SCC) threshold in this study was: Healthy (7 × **1**)  Supplementary Information1
Genes (56): PTPN2, DLD, AGRN, ADAM28, PTPRZ1, RYR3, PSME4, DOCK1, ZBTB10, AHDC1, MYOM2, CSPG4, ELFN2, SAMD9, TUT4, ZNF827, CNTN3, H1-1, DLG5, PLCB3, SKIC3, AOC3, HARS2, ARID2, STAU1, BRCA1, MINPP1, MYO1G, AGTPBP1, WNT2, MYO1E, HDLBP, ARHGAP31, FGFR1, KAT2B, CABIN1, PDS5A, BRWD3, IBTK, ETNK2, HDAC5, KNL1, ADAR, EPB41L1, SAMD15, QRICH2, TTLL8, CHD4, AGBL2, TDRD7, COL6A6, ZNF148, NCOA1, SLIT3, MAN2B1, IDE

Column: 41598_2020_66211_MOESM1_ESM.xlsx-Experiment_2-Unnamed_8
Caption: infection. The somatic cell count (SCC) threshold in this study was: Healthy (7 × **1**)  Supplementary Information1
Genes (29): SP5, ACOT13, MGAT3, LANCL3, TNIP1, NTHL1, POLB, CAPN14, ACTB, RHOC, NLRC4, UBN2, MS4A14, PDIA4, BUB1, LINS1, THAP6, AGBL1, SLC9A1, CYB5D1, CLCA2, RUFY2, AIDA, TMPRSS11D, SHB, GPR87, CES4A, ATG12, SLAIN1
